Paper: PMC8394807
Source: Rummagene, which extracts columns of genes from supplementary tables. Genes are given as human symbols even where the study used another organism, and not in the table's order.

Column: cancers-13-04184.nxml--Gene
Caption: The second family of glucose transporters are sodium-dependent glucose symporters (**Table 2**)  Characteristics of the human sodium-dependent symporters [1]SGLT1It is composed of 664 (662) amino acids with a molecular weight of 73 kDa.SGLT2It is composed of 672 amino acids with a predicted mass of 73 kDa.SMIT1SGLT3 (SAAT1)It is composed of 659 amino acids.NISSMVTCHT1SMCT1SGLT4SGLT5SGLT6 (now known as SMIT2).SMCT2.
Genes (12): SLC5A12 SLC5A10 SLC5A4 SLC5A1 SLC5A11 SLC5A7 SLC5A5 SLC5A2 SLC5A8 SLC5A3 SLC5A9 SLC5A6

Column: cancers-13-04184.nxml--Protein
Genes (10): SLC5A5 SLC5A1 SLC5A9 SLC5A10 SLC5A8 SLC5A3 SLC5A7 SLC5A6 SLC5A2 SLC5A11
